Gene lists read by software from the paper's tables and supplementary files (Rummagene). Names were converted to human gene symbols, whatever the organism studied; row order is not kept.

Genes (2397): MYL11, AGTPBP1, SMAD3, FNIP2, DLAT, KDELR3, MALSU1, ABL1, CTDNEP1, LPCAT4, CRK, ANKRD11, PHOSPHO2, AMOTL2, IRF9, SP100, FAM168B, NADSYN1, PRKCD, PRELID2, MERTK, P2RX4, MRPS10, ABHD15, LDLRAD3, TRIOBP, LRRC8E, IRS1, ZNF106, H2AC6, BAK1, CARHSP1, LACTB2, R3HDM4, G6PC3, CXCL14, SLC6A6, GCN1, ZNF639, FPGS, PDIK1L, SH3GLB1, XKRX, TSPYL2, EIF3A, CFAP97, PDE5A, DENND3, TNFSF15, NOM1, C6orf52, IGFBP3, HECTD2, ATF1, MPV17L2, CENPB, SARS2, ACOT8, LARP1, EIF5, MIER1, PRPF40A, STON2, RELA, CDC42, SLC19A1, ERLIN2, CAPZB, CDK5RAP1, DPY30, WRNIP1, CFAP263, SSBP3, WBP2, RNF135, FTSJ1, SUSD1, BMPR2, HILPDA, BLTP1, PHTF1, DVL3, SALL2, JADE1, VTI1A, ZC3HAV1, AKAP8L, DISP1, RLIM, PRMT2, HAUS6, CP, MFAP5, GOT2, RAB2A, SBF2, ITSN1, KDM3B, PCF11, C6orf136, ATP2C1, MPDU1, PYGB, AXL, EIF2S1, FBXL14, KLHL13, MRAS, NEDD4L, PRKD2, ZNF551, COL7A1, CCNO, FAM199X, PSMB4, SLC25A12, ERCC1, SELENOH, ABHD17C, ZNF689, ZNF337, EDC4, WBP11, ANKLE2, ALDH5A1, ARF4, GIGYF2, CAPN8, IFI6, SRRM1, GOSR2, RNFT2, NUP98, BLVRB, CNPY3, REXO5, MARVELD1, SP1, LRRFIP1, VEGFA, LARP1B, IER3, DCAKD, ALKBH5, TTBK2, UBE2N, ULK2, ZFP90, HNRNPC, PCGF2, TMEM59, SLC16A10, GSTCD, TMEM163, ATXN10, SFSWAP, CDYL, ANKS1A, SEC14L1, ZNF668, ZNF224, OTUD7B, GLUD1, FNDC10, COMMD3, RBM39, LZTS3, ECHDC2, COX14, OGDH, RNF138, PRKACA, ARFGAP2, MARK3, IFI16, SLC25A36, UBASH3B, GPR153, ATP6V1F, EIF4EBP2, RPS21, TGFBRAP1, GEMIN4, IFITM2, GATAD2A, RPS6KA1, PGBD1, WHAMM, SLK, FOXP1, SMARCC1, CCDC85C, SPRYD7, TMEM33, DNM1, EPHA2, ERBIN, C5orf22, BAZ2B, TAF4B, PPP4R3A, NDRG1, DCLRE1B, ARSD, TCIM, B3GAT3, RNF26, PANX1, REV3L, ERAP2, FLOT1, INTS10, ICE1, SDR39U1, TBK1, FOLR1, RFX7, YBEY, PDE9A, PAAF1, UBE2E2, VCPIP1, CMC4, CRLS1, BAG6, PCBD1, STAT5B, SLC7A5, DDOST, C8orf33, PLPP6, VCPKMT, MAVS, PTGER4, NOTCH2, EFNA1, PLEKHA8, TPX2, ILRUN, FOXD1, TSPAN33, STMP1, SEMA4D, GPSM2, FBLN7, SH2B3, CASTOR1, SLC34A2, VAV3, MAGI3, CRIPT, POLE, SERPINA1, PPP1R7, SLC4A1AP, P4HA2, TIMM8B, KPNA6, GABPB1, PTGR3, PARN, FKBP14, PHTF2, THAP11, MMP14, FUT4, NAA30, RALGAPA2, TMEM167A, DUS4L, CHP1, CBL, CD59, CFLAR, SENP2, RBM26, UBAP2L, HEATR6, NEK4, ATOX1, HNRNPA0, ZNF367, NRIP1, HPS1, CCDC6, ENY2, ZNF496, UROS, SUPT16H, HOXA3, MSTO1, ASAP1, HPRT1, TMEM245, C3orf18, PPP1R1C, MIIP, RIOK3, GOLPH3, NEURL1B, ANKRD37, CASP4, SGSH, FLNB, POU6F1, CHMP1B, IRF7, ATP2C2, COA3, TCF7L2, TBX3, MED23, SLC7A11, MTA1, RABGEF1, PAGR1, HINT3, MCOLN3, GOPC, GAREM1, CDC25B, ADNP2, TMEM186, NEO1, ZFPL1, PTDSS1, PROSER1, PRPF31, RNF114, NSF, ZNF875, CRKL, NFATC2, PSD3, GTF3C2, HNRNPU, ZNF10, PKD2, DMKN, NOLC1, ARMC12, JAK3, ZNF354A, CNOT7, DUSP28, RNF103, ARFGEF2, ADNP, ECE2, TMEM43, ZBTB2, MYLK, GLG1, GAN, RXRA, UCK1, CST3, AGBL5, PHB1, LARP4, COP1, CDT1, HNRNPLL, USP39, EP400, CDC50A, MNT, UQCC6, HLA-G, CXCL8, PCMTD2, CLPTM1L, UQCR10, COMT, KIF1C, LUC7L2, MTG2, ZNF658, ENTR1, DLG3, DTD2, CTSK, UBE2H, ZSCAN30, EFCAB14, SEC61G, GIT1, FNDC3B, BNIP2, SSBP4, BTD, NELFB, AEBP2, NUDT21, GMPPA, DNAJC21, RAB22A, PSMD9, ANG, CHEK1, MSL2, ANAPC16, RPS27L, YY1, PSMB7, ORAI3, FHL1, XPOT, RBBP6, UBE2E3, MTIF3, ADO, SLC6A14, DXO, GATAD2B, SGPL1, ANKRD10, FAM3B, ZC3H4, METAP2, FBXL3, DIS3L, ANP32E, ARHGAP17, SP110, NKX2-1, AP2A2, PHF20L1, PTBP2, MRPL27, DPP7, CBX5, MED13L, RELL1, PXMP4, MIEF1, ZNF57, BAG3, CDK9, FDXACB1, QSOX2, CKAP2, TNS3, PIN4, DRC12, SMCO4, YAE1, TRAM1, HSPA4, MTFR1, SLC17A8, CLCN5, TMEM9, LIX1L, ACLY, NOP10, MDM2, RMI2, PPP1R13B, RNF166, NDFIP2, CACUL1, SNRPD1, LUC7L3, PLPP5, ANKRD16, MKI67, SLC25A33, SLC61A1, NCOA6, HIPK1, NCOA1, PCTP, TMEM258, PGRMC2, DCUN1D1, STN1, GTF2H5, TADA2B, SESTD1, CYP26B1, ZZZ3, MEIS2, PEPD, SLC37A4, MGAT4B, PIGC, MAPKAPK5, LGALS3, AGGF1, CDK2AP1, CRTC3, PODXL, NPC1, VXN, TNRC6C, LATS2, MED7, CCND1, MIDEAS, KLF2, CCDC186, DNAJC4, ABCC3, ATP6V1D, FGD6, WDPCP, ESPL1, ENAH, RHOU, ZNF805, NSMAF, SYTL4, MT-ND6, EDF1, SHOC2, PRPF8, IFI27, STRADA, OGFOD1, SPCS2, SNX33, ARK2N, ACADSB, HS2ST1, MDC1, RBM8A, FER, GALNT1, STAU1, SMARCE1, SNX21, BMPR1A, CDK13, COL12A1, NDUFA3, ZNF394, NPEPL1, ZNF384, ARRDC2, SNAP29, POLD4, SOWAHC, INHBC, COBLL1, FXYD4, ATG2B, HCCS, FBXO41, TNPO1, CPD, SPAG9, GAA, HSPB1, PIGF, CEP95, TENT5A, KRT13, FUBP3, H1-10, EPB41, TMEM203, CD46, COQ10A, TGOLN2, WFDC3, BRD1, SCPEP1, THBS1, PHF21A, SCNN1G, SEMA3F, SCAF8, CCNDBP1, CHN1, SERBP1, NUP188, MAP4, ABL2, LARP4B, KIT, AKAP7, ZNF26, CAMK2D, SLC25A17, RNF187, SLC35E1, ZYG11B, MIS18BP1, IGFL2, RAMP1, QKI, BMAL1, KANSL1, RCOR3, CCAR2, MCEE, FAM117B, PXMP2, CEP68, C6orf89, FOXM1, GTF2H4, GMEB2, AREL1, MAP4K4, RREB1, GLRX2, PNPLA4, SLAIN1, PLEKHA1, RSAD1, DUSP3, BFSP1, PSPC1, LRP6, EPC1, CBFB, TMEM63A, RFWD3, RBM33, ARIH2, CCT2, S100A2, LRR1, TMPO, PELP1, HSPA12A, BRD2, C6orf62, NXPE3, NREP, DGCR2, CSNK2A2, MARCKS, MTMR2, LRRC20, THUMPD2, PLA2G4A, TMEM185A, GPC1, UBE2J1, MCMBP, NOA1, ZFHX3, QSOX1, CCDC91, STYXL1, GNA11, PLCXD2, CDK2, MTCL1, NGRN, DOCK5, MTMR4, ZNRF1, SOS1, UBTD2, MARVELD3, RPP30, OGA, RNF40, MARK1, SREBF2, LMNA, ANK3, RFX5, MTMR12, CNPY2, CRACD, SMC6, PRPF38A, SLC41A3, TET3, IGIP, ANKRD17, WASF2, KBTBD11, COX11, DDX19A, PAIP2, DNAJC7, MTRR, INPP5K, USP45, HEMK2, KLHL26, ARPC5L, PHACTR4, VMP1, RIC1, JAG1, ZNF397, DERL1, ITPK1, NHLRC2, MRPS16, AHCY, MRPS6, KCTD5, RAB14, LPXN, ULK3, FUNDC2, TAF12, ACTMAP, NMT2, HK1, DHTKD1, RANBP10, MFAP3, QSER1, HERPUD2, SUGP2, TTLL5, AIFM2, USP1, SAMD8, TPM3, MYH10, MBTPS1, RALBP1, PPM1B, TLK2, EIF3J, PCK2, ZC2HC1A, MAP3K2, MMP28, KIF18B, AP1M1, LPGAT1, REV1, SNAPIN, PITRM1, UBE2O, NDFIP1, RUFY3, RORA, ROCK1, WFDC2, RPRD1A, HMCES, CDR2L, KIF3B, RTN4, ZNF746, STRAP, PGK1, SELENBP1, EXOC7, KCTD10, CKLF, TAOK2, ALCAM, CCP110, CHST11, PIMREG, PHLDB3, PLA2G15, NUB1, CKB, FOSL2, SPRED3, VANGL1, GCHFR, PHF11, IRF2BPL, ACER3, BICD1, DHX38, UBE2B, NUDT3, TIPRL, PHLPP2, CCDC138, SLC39A14, CYLD, TRAFD1, RPA1, TIMM17B, SPIN1, PPP1R3D, GIT2, N4BP2L2, IFITM3, EIF4B, VPS26B, C14orf119, MFSD6, FEN1, RTN4IP1, GNAQ, MPP7, AAK1, MYO5B, PAK2, SNX30, NCOA5, BRD4, S100A9, USP30, SLC38A1, HSPA14, MYADM, SHROOM3, RNF7, AGFG1, ARMCX3, RAP2B, ELOA, IGDCC4, PAN3, POLE4, SFTA2, MAP1LC3B, CES2, ARHGEF26, NELFCD, UBR7, MRPS17, AKAP8, SRPRA, SNX15, PDCD5, BACE1, CTDSP2, DPM3, CHRAC1, PHF14, PTK2, AFDN, PCYOX1L, MACROD1, TNKS, PPM1D, CABLES2, CTBP1, GLTP, WWTR1, EXOSC9, RBM42, FSD1L, RNF38, NAP1L1, GON4L, MYO10, RAB12, PLEKHM3, NAB1, SPECC1, RCC2, CSK, DHFR2, MRGBP, PIAS2, SLC15A4, PRR5, NSD2, MAP1B, GPR39, HOXA1, ZRANB1, BRD3OS, PACS2, ACSL5, CLUH, KPNA3, TTC8, ELK1, LPCAT3, SKP2, ANAPC5, ROR1, DIMT1, SIAH1, SCG5, IGF2R, NDST1, TNRC6B, ZCCHC14, USP38, NUP50, CNOT6L, ZNF326, CHD7, TMEM87B, THUMPD3, KRAS, SLC39A1, UBR4, PRKAG2, TMX4, TRMT5, FAHD2A, FYRD1, CPM, ARL13B, ACOT7, PPP1CC, CCNK, STOX2, PI4KB, EPB41L1, TMCC1, ANO6, CCT5, BEND7, PPM1G, TFDP2, THAP10, RHOQ, DAG1, MCM2, HELLS, SH3BGR, ST3GAL1, RNF34, CPNE2, BCR, ANXA6, HPGD, ADAT1, PPP3CC, RBM12, EGLN3, ZNF423, FOXP2, TARDBP, BCAT1, DDX51, CAMSAP1, LRPAP1, CEP152, ZNF362, GSE1, BARD1, ARPC5, SLC25A46, CDK12, PFKFB2, DHCR24, FBXO17, FRK, GALNT10, PPP2R5D, SFMBT1, HP1BP3, TJP1, PHKG2, SORT1, ALDH3B1, TLNRD1, NFATC3, CFL2, WIPI2, CEP85, SURF4, DTNA, AGO2, MRC2, MAN1A2, COQ7, DERL2, RRAGC, NKAPD1, KCTD18, PEG10, PLBD2, ATPAF1, SUN1, SAT1, ADM, ARID2, CALD1, NIPBL, PAXIP1, HMGCL, HDGFL3, GLRX3, TUBGCP2, POLR2L, MAPK1IP1L, CAD, GLI2, ZNF618, ELAVL1, TRIM41, ZNF101, GCH1, ASXL1, TRERF1, FHOD1, TSN, TLE1, RNPS1, TUFM, FSTL3, CNFN, INO80D, RAP2C, CLEC2B, CREB3, BMP2K, TIGD2, DBF4, PTPN14, OCIAD1, PTPRA, TIAM1, LDLR, XK, JOSD1, MYBL2, ARAF, FAF1, HNRNPL, MELTF, TMEM129, BCL2L1, PNISR, BNIP3L, TTC1, ARID5B, RNF227, KLHL29, AAMDC, FASN, NFIX, FAM171A1, SPDYE2, ZNF558, PDS5A, RUBCN, EEF1AKMT2, LMBRD1, HPS4, F8, EIF2AK4, TMEM165, VPS13D, CAPRIN1, PDE4A, MICALL1, ENDOD1, RETREG2, TK2, NFIA, CHERP, GLUL, ZBTB38, GOLT1A, THOC5, TANC2, CYTH3, LRP8, CNNM2, PRKCQ, KCTD2, TRAP1, UBAC1, MRPS33, GSR, LRRC41, H2BC9, PIAS3, THOC2, FBXO9, H2BC5, MAPRE2, PSMD11, ZFAND3, R3HDM1, MLST8, GPR27, TGFBR1, TACO1, ATXN1L, KAT6B, HNRNPR, PLK4, HIKESHI, SF3A1, CASP2, FGB, GALNT18, AP3D1, ACTR2, SON, NUP62, ZBTB40, POGLUT3, FNBP4, SMG9, SEMA4F, EVL, SASH1, LDLRAP1, ID3, ACVR1B, HDAC2, S100A6, PRKCA, IGFBP6, MAN1B1, PARP2, KHDRBS1, IDH2, ELOVL4, MIB1, SAXO6, TENT5B, PRTFDC1, WIPF2, DMAC1, MTDH, ATP2A2, RAPGEF1, ANKRD9, NRG1, SWI5, DCTD, MRPS14, MIB2, CALU, RNF41, HRCT1, CDC14B, PHC3, HERC2, TREM1, RSRC1, YWHAQ, NEU3, VCL, CMTR1, TRIB3, NUP54, LMTK2, PUF60, SCAP, SF3B1, EI24, OAS1, PGS1, H2AC18, FBXO32, CHI3L2, CHFR, SESN2, SPRING1, PIP4P1, BRD3, TMEM39B, TRAK1, ARHGAP35, CMTM3, NACC2, SS18, ACTN1, CBLL1, MYL12A, RBM24, ARHGEF12, CDH17, FNBP1, DONSON, SELENOP, TRIM28, TMEM115, MYO7A, MED13, PPP1R12A, H2BC12L, GID8, WASL, SRPK2, APBB2, DNAJC12, COLGALT1, CT83, SNRK, TLE2, KIF1B, CDC42EP3, MLLT3, SF1, TYSND1, SLC60A2, DBNDD1, GGA2, ARAP1, FAM76A, SHC1, GORASP1, POGK, GATA6, TSPAN8, SMPDL3A, PRDM2, EEF2, SVIL, CFAP251, PTPRO, GRAMD1A, SP3, PPFIBP2, CDV3, NDRG3, NSMCE1, AKAP10, TLE3, SQLE, DGKH, GPATCH2L, SLC7A6, ACBD3, ATXN1, UVRAG, SLC22A5, ETFB, GTF3C1, WDR90, MCM9, ZNF629, SMARCB1, HEG1, MRPS27, ARSL, ALDH1B1, MYO5A, ISG20, PNRC2, KLHL42, FAM168A, SELENOI, OSTF1, MTHFD1, TOR1A, SFT2D1, LRRC59, APC, SSX2IP, KLF6, PPM1H, DHX30, PLAA, PSMB2, KIAA1671, TIAL1, EGR1, VPS37B, USP14, CCDC88A, NIFK, YIPF6, TMEM97, IFT57, HYOU1, UROD, OCIAD2, OST4, FSCN1, FKBP5, COA8, POLR3K, ANKRD28, CAVIN2, HSBP1, ZDHHC3, RIOX1, DST, KLHL18, NT5DC2, TADA3, SRXN1, ZBED3, APOL1, CDS2, KLF7, PPHLN1, DDX28, WDR89, UPF1, SEPHS1, TXLNA, TCF12, RABGGTA, WDR26, NAA40, LAMA5, NAGPA, VGLL4, CAMKK2, S100A14, ATXN7, UBE2Z, MPZL2, MTUS1, S100A13, YBX1, FBLN1, TMOD3, IKZF4, CALM1, DTL, UBL5, ZNF354C, ACTR3, ABCD3, PAPSS1, MAP3K3, NAA50, SLC38A2, IFNAR2, NMT1, CHCHD7, ZMIZ1, SLC38A7, ADGRL1, PSME4, ZC3H12C, KRT4, ENTREP3, ANKRD22, CSTB, STARD10, HYAL2, STX6, ATP13A3, EFNA5, DOLK, ZNF791, RAB31, ANKRD1, ABLIM1, PAQR3, OGG1, ACTR5, ANKRD6, ZNF426, KHSRP, ARID1A, NSUN4, PALS1, CDK5RAP2, HNRNPM, AFF1, SMARCC2, CYP2R1, DAP, ORC6, FXYD3, ARHGAP44, FBN1, CAMK2G, MPHOSPH8, TPRA1, SAE1, KMT2A, DNAJC19, NOL6, ANKS6, YAP1, ST6GALNAC6, PHC1, CHST12, C1orf56, NSUN6, INO80, STRBP, HNRNPD, C12orf43, CUL3, STARD7, PCNX1, ALDH2, CDK8, THRA, PSMD2, CCAR1, ERCC3, FGF2, STK17A, COQ2, AGTRAP, GLS2, MCM5, TUBB6, SRRM2, PRR11, BRF2, MAPKAP1, KDM2A, EIF3F, MGST3, CFI, LGALSL, STC1, SLC25A28, CARMIL1, CXorf38, ABCC10, MGST1, MCTS1, FAM131A, USP22, MED31, CAPN1, GALNT12, CLN3, NDUFB11, DNTTIP1, ADCY3, KLHL36, H2AZ2, DUSP10, USP44, LAMP2, PLEKHG4B, OPA1, LSM14A, RPUSD2, SARAF, HDHD5, OSBP, AMBRA1, CAVIN1, RNF181, MTMR1, TXNIP, YTHDC2, POLDIP2, KATNB1, VSIR, CCNI, OSGIN1, LSM3, ZXDC, ZZEF1, SAFB, DHX35, ZRANB2, JARID2, HES1, SRRT, CREBBP, MLXIP, PGAP1, BRWD1, SETD2, WIF1, PRMT9, MRPS2, C1GALT1C1, MSANTD3, WSB2, RYK, PLCB4, PDS5B, PLAAT4, IFIT5, SMIM7, PSMD8, MKRN1, YWHAE, LRATD2, YWHAH, MAPKAPK3, PRDX4, TAF9B, EIF4G3, KIF13A, ARL4D, ARFGEF3, RAB39B, DOCK11, MEF2A, SPAG4, HLA-F, PAIP1, DHPS, ERGIC1, ZMIZ2, EHF, ANKRD54, PATZ1, GM2A, MED11, ZNF576, FAM13A, ZBED11, TRPC1, MRPL43, RBMS1, ARLN, TRAF4, TP53BP1, KHDC1, MCAM, PHLPP1, PHYH, LSS, EEIG1, MXRA7, SIK3, PATL1, MAP2, IFIT3, ELP6, SLC25A25, YLPM1, WDR20, TSPAN3, TESC, NUBPL, SPMIP4, ORC1, MACROH2A2, INTS15, SIMC1, TRIO, MFSD1, ZSCAN9, SPINK1, TMEM116, DNAJC10, TMBIM4, ENTPD6, PIGT, HSPA9, TIMP1, UBXN6, PIGK, RRAS2, LHX6, AFG3L2, PBX2, DENND6A, DAZAP1, YY1AP1, LAMTOR2, ANKRD13C, MYO9A, SDF2, CTSS, SREBF1, EIF3M, FBXO16, BIRC5, MOB1A, RPP25L, ABCC1, MYO1C, FAXC, MICB, PHLDA1, GTF3C4, ZBED4, PCBP1, USP6NL, DYNC2H1, SH3PXD2B, ARHGAP19, MGAT2, FKBP1A, TPGS2, RNF220, CUEDC1, ZNF747, ACACB, NPNT, CTNNAL1, AK2, VWA5A, HACD3, ABTB2, ZNF14, USP48, SH3BP4, CYP26A1, S100A11, TOMM5, SPINK5, ARL1, CHD8, AKT1S1, HIP1, YWHAZ, RUNX2, IPO9, DPYSL3, TRIM26, OSBPL7, AKIP1, NR2C2, USP34, FECH, FKBP7, PLXNA1, LAMTOR4, COX7B, RMC1, SPINT1, ZCCHC3, TFE3, CERT1, NAA25, DHX33, CTCF, INSIG1, MAGEF1, PTP4A2, BRD7, PRKACB, JCAD, CNOT9, CCL28, NSMCE3, MX1, LAMA3, PTPN9, UBE2R2, ACVR1, TAP2, EPRS1, REXO2, ACP1, ILF3, WNK1, LPIN2, MIDN, UXT, RIMKLB, CRB3, PALB2, PLSCR1, SELENOW, WDR82, DNM2, SIN3A, TPD52L2, SLC6A8, KPNA4, SPINK4, ZKSCAN3, POLRMT, GALE, HTT, SIPA1L1, NDUFS4, PRDM10, EID2, RFC5, DNAAF9, SERAC1, SLC7A1, EIF4E3, TGFB2, ELOVL5, MED15, ZNF510, NSMCE4A, RIT1, HPSE, PHF23, POFUT1, SSR3, UBTF, VAPA, GALT, SPCS3, VAMP8, RBM15B, ARFRP1, PSORS1C1, KLF11, SLC35B4, UGCG, SMIM20, NDUFB2, BUB3, NF1, STK16, SDR16C5, CRISPLD2, MSL1, BCL2L15, STK39, RNF126, EPB41L4B, HSPA6, FDXR, FBXO11, ASB7, DMAP1, NUP93, URI1, BOLA1, COG1, MYRF, AIP, FBXO21, CSRP2, TEAD1, ANKRD13A, LSM4, SH2D3A, SLC9A6, TTPAL, PRKAR2B, RBM15, RTF1, FOXA1, LAMB3, PCGF6, PPP3R1, BPTF, OSBPL3, TATDN2, EXOC6B, SAC3D1, ZNF23, SLC23A2, UQCRB, SLC25A38, TXN2, WDR13, SRSF12, VWA8, PSIP1, MKRN2, NUCKS1, ZNF580, SLC41A1, UBIAD1, GPALPP1, ATP6V0E2, PPP6C, FBXO31, RPIA, NUDT6, EXT2, LSM8, ECPAS, DYNLL1, FLRT3, EXOSC6, GALNT2, NSD1, MAPK1, MRPL33, ICMT, UBA5, SINHCAF, IFT46, TCERG1, RBBP4, MPZL1, BRAP, RASGRP3, UBE2G1, TOX2, IFITM1, TTC7B, PARP16, PPP1R16A, GNG4, WDR45B, TDP1, APOBEC3B, HECA, CHST3, ME1, RPS6KB1, NLN, LYRM2, ZNF304, PHAF1, ZNF512B, ZCCHC10, ARID1B, MED19, RC3H1, NUDT17, TCEA1, TNIK, NUP58, IL1RAP, SYMPK, NUP37, BLTP3B, PPP4R3B, MFHAS1, ABHD4, SLC66A1, SMAD9, SMC4, ZNF652, ADRB1, FEM1A, PIH1D1, STK35, PHF13, RBMS2, PPP1R2, PPP1R10, IST1, CXCR4, MCM3, EML4, PABPC4, NSD3, NFAT5, C5orf63, USP7, PGGT1B, KREMEN1, LSM12, SEC22B, ZKSCAN5, HOXA5, ARHGDIA, PPOX, HUWE1, TENT4A, RBM25, TP53INP1, NFE2L3, CNBP, NDUFB5, TM7SF3, TMEM80, COMMD6, PAG1, DNMT3B, RPRD1B, MAGED2, PHC2, RAB27B, RAB21, GSK3B, WIPF3, CRIM1, RERE, PPP1CB, NUP210, PA2G4, RAD21, DNAJB13, ATP13A1, PI4K2A, ERGIC2, POLE3, NPLOC4, ZFAND4, VPS4A, AACS, FZD7, FHIP2A, PROSER2, USP31, MIMS1, CD109, TSPAN1, FOXK2, AGA, DAB2IP, SMIM13, LIN52, DHX8, SCGB3A2, MON1B, MAP3K9, FAM53B, DPP8, PRRC2B, FASTKD5, TRIP11, CERS5, SMARCA4, IGF1R, EXOSC3, USP9Y, SUPT6H, ITGB2, ZNF830, PPP2CA, UBE2J2, CHD2, SLC27A4, OSBPL1A, EP300, APP, GNAS, CSNK1G2, ZSCAN18, ALDH1L2, TSHZ1, RFNG, HABP4, PRR14, VARS2, AMFR, TBC1D4, PEBP1, ARF6, ZBTB44, TMEM45B, RHEB, SHLD1, HIPK3, TBC1D1, KCNK1, HMGB1, TMEM185B, ADIPOR2, TAF3, SPATS2, GTSE1, PIP4P2, PET117, LRP4, WFS1, NPRL3, PDPR, IFI35, SAV1, DIDO1, YIPF5, PGM3, SLF2, CIBAR1, CRTAP, TMEM50A, PPT1, ADCK2, CAV1, CIZ1, DENND5A, COX4I1, IQSEC1, ZNF331, TBC1D12, LNX2, PIP4K2A, MACF1, SNRPA, PLXNA2, VPS13A, AP1S2, AGO1, CLSTN1, DHRS12, NF2, RECK, RAB7A, PRCC, LRRC1, UTY, PRKDC, SLC38A10, SPSB1, TOR3A, RAF1, KIAA0930, EMC1, CFDP1, FEZ2, TFDP1, DUSP14, SLC25A40, SSBP1, TSEN15, MED26, SRSF1, FOXJ2, ORMDL2, LOXL1, WDR43, FAS, HTATSF1, STMN1, PXN, WAPL, HMGCS1, GBP2, TTF1, EIF3B, USP36, SRSF3, RRP12, HADHA, ANKRD29, AIFM1, RBM17, HLA-DOB, WDR83OS, METTL5, USP19, SLC5A3, CHCHD1, DNASE1, GANAB, UBE3C, TLK1, MLLT6, GNAL, SPPL3, DYNC1H1, GSTP1, ANTXR1, CELSR3, KIAA1958, LRRC8A, TFAM, COPG2, MED29, BAX, PIEZO1, FGFR3, CENPU, LOX, VPS33B, ANKRD33B, ARL6IP5, WDR5, ACP2, ITPRID2, NFYB, CYBA, SCLT1, FXR1, GTF2IRD1, CHDH, CGGBP1, SF3A2, CANX, DHCR7, MALT1, PSME1, MAP7D1, BCOR, DCBLD2, ARSK, SSRP1, SLC68A1, PIGP, MLF2, PHIP, FDX1, PIK3R4, ZBTB10, MITF, POLA2, IRAK3, LMLN, TAB2, ARL6IP6, TASOR2, SMIM14, APH1A, GAPVD1, CDCA4, GOLGB1, NAGLU, SLC43A2, PON3, SORD, KLHDC4, MED27, SAP130, PIM1, ACTR1A, ZNF75A, DMAC2L, ECSIT, RABL6, LIF, ANXA7, BCAP29, TMEM170B, NUP214, SH3BP5, SRD5A3, ZMYM6, SLC16A1, ERP27, SEC22C, LAMC1, RTN3, TNFSF9, MPPE1, ANKEF1, BAG4, CTNNBIP1, GTF2F1, MLH3, FGG, ZMAT3, RAB11FIP1, RHOBTB3, TXNRD2, ZNF260, AP1S3, MCM3AP, FAM234A, RNF10, PTBP1, B4GALT6, DCAF7, KICS2, TMCO1, EPS8L1, NSFL1C, CBX6, E2F2, GPHN, NKTR, SFPQ, DPCD, STX16, MTPAP, LFNG, DCUN1D5, PI4KA, DENND4B, NUFIP1, CDCA5, REEP1, CDKN1C, JAM3, KCMF1, EHD1, ZNF248, ARHGAP21, BAIAP2, JMY, GEMIN5, MAFK, CISD1, GRB2, CAMK2N1, PSMC3IP, HOXB3, NR2F2, TTL, RC3H2, NUP85, PTPRM, TSC2, DNAJA1, SEC63, ACKR3, ZNF398, GPATCH8, EXOC2, LRRC37A2, MGST2, CCDC167, CNTLN, BBS7, SMARCD3, CUL4B, CWF19L1, FAM117A, MGAT5, TTYH3, TAF5L, PLEKHM2, ASCC3, TBL1XR1, KMT2D, ZBTB24, USP24, CHTOP, PSMF1, ZHX3, ARHGEF10, MMAB, RUNX3, MYBBP1A, ATL3, DDB1, PCBP2, RFLNB, PSMD3, AUNIP, COX10, UBE2L6, MCM4, SPATA20, PITHD1, UBR5, KANSL3, E2F7, ASB13, EMP2, HPN, AGR2, CHD4, SLC31A1, YAF2, FAM76B, FZD2, BPNT2, NUS1, EML2, TRIM35, LPIN1, TCEA3, USO1, TKFC, PSMB8, CNTROB, SSH1, TNFAIP1, UBE2F, PLPP3, TNPO3, FAM204A, ZFAND5, XXYLT1, SPTBN1, PCMTD1, UBP1, SERP1, TMUB2, USP46, ZC3HC1, CEP78, SUSD2, POMGNT2, RNMT, RCAN3, BRAF, INAFM2, COTL1, TMED8, COX5A, SDC1, BLTP3A, ZNF45, PIK3CB, TMEM67, YTHDF1, GRSF1, CHD6, ITFG1, USP13, RRM2B, PSMB9, ERBB3, NOL3, SLC35A4, PAK6, LIG1, MOCS2, RPRD2, SP2, CFL1, CRAT, HNRNPK, PRUNE1, PPP2R5C, CPSF6, SPNS1, CIB1, MCM6, MRPS18A, RAB25, NMRK1, PPP1R14C, SEC16A, PRKAR2A, ABI2, RGS2, SSR4, NUDT19, DYRK2, SCAI, PSMD10, PLAUR, DESI2, EPPK1, SESN1, MBP, ZC3H14, AZI2, FOXO3, RAPGEF2, GPATCH4, PSENEN, CPSF7, CAMTA1, DEAF1, TTC17, AP3B1, KDM2B, FAM114A1, ALDH7A1, SYNCRIP, ARRB1, MCCC2, POMT1, ELF1, AOPEP, C1orf198, STAT3, EMC9, ULBP2, COXFA4L3, HGS, RAD23B, PTEN, PARD6B, INPP4A, SLC30A4, MBOAT1, GFOD1, PGAP2, SLC2A3, DHRS11, DNPH1, SART3, EMC8, RRP1B, EHD4, EMD, TDG, SRD5A1, STRN3, YES1, IFNAR1, MOV10, KIRREL1, PRDM4, OTUD1, IRX3, ZNF317, SPEN, BAP1, FAF2, GPR176, SDHC, COA4, STAMBP, PLIN3, TLCD3A, UBE3A, WDR5B, PHF2, WSB1, MICAL3, NOP2, KPNB1, ABHD3, PREP, ISG15, ANKRD40, CPS1, GLCCI1, MGME1, KLHL5, TMEM50B, RPL31, MTA2, PDLIM2, MAP3K7, WASF3, B2M, PCDHB2, SLC35D2, SUB1, COPS8, SPIRE1, MED28, MBNL1, CCDC92, LIMCH1, ZC3H7A, HBS1L, MAP2K2, YME1L1, ICAM3, PTPMT1, SUMO3, SPTLC2, ACTB, ARMC8, SH2D5, BAG5, MATN2, CPSF3, GNA12, RAC3, ZFP37
Column: mmc2.xls-a-Microarray_data_for_prostate_castrasion_tissues_and_uncastrasion_tissues_of_mice

Paper: PMC10788198
